Gene lists read by software from the paper's tables and supplementary files (Rummagene). Names were converted to human gene symbols, whatever the organism studied; row order is not kept.

Genes (5): PLD1 CTTN MYLK MSN IL1B
Column: medi-100-e24172.nxml--Gene_name
Caption: (CTTN), and moesin (MSN) (Fig. 1C). MYLK had the highest scores of nodes (Table **2**)  Top 5 hub genes with the most connectivity from the PPI networkMYLKIL1BPLD1CTTNMSN

Paper: PMC7808450
